Source: Rummagene, which extracts columns of genes from supplementary tables. Genes are given as human symbols even where the study used another organism, and not in the table's order.

Genes (9): POLR1A, POLR1E, POLR2H, POLR1B, POLR1H, POLR1D, POLR1C, POLR1F, ABCF1
Column: koad195.nxml--Unnamed_1
Caption: subunits, Pol I and Pol III contain an additional two and five subunits, respectively (**Table 1**)  Subunit composition of Pol I, Pol II, Pol III, Pol IV, and Pol V in Arabidopsis (At) and yeast (Sc) (Ream et al. 2009, 2015)AtA190A135AC40A14ABC27ABC23A43RPABC3A12.2ABC10αAC19ABC10βA49NRPA14At5g64680A34.5

Paper: PMC10533338
